Paper: PMC4362645
Gene lists read by software from the paper's tables and supplementary files (Rummagene). Names were converted to human gene symbols, whatever the organism studied; row order is not kept.

Column: 12864_2015_1290_MOESM9_ESM.xlsx-Sheet1-Unnamed_2
Genes (37): LRP2, ABCC11, ANXA11, ADRA1A, USH2A, SULT1A2, HSPA1L, BRCA1, NUMA1, ACAT2, CYP4B1, VPS13C, MTHFD1L, MYH15, SLCO1A2, CYP4A22, VDR, OR2B11, NOTCH4, VWA3B, MTCH2, MTHFR, CYP2D6, GOLGA2, BTNL2, TPMT, ITGB2, HYKK, HTT, ADGRE1, SIK3, HTR3D, ERBB2, APOB, PHRF1, CTBP2, FHOD3

Column: 12864_2015_1290_MOESM8_ESM.xlsx-Sheet1-Unnamed_6
Genes (10): SLC22A16, NQO1, NAT2, SLCO1B1, CYP4B1, CYP2D6, TPMT, VDR, MTRR, MTHFR

Column: 12864_2015_1290_MOESM5_ESM.xlsx-Sheet1-Unnamed_5
Genes (43): TTN, PLIN4, PAG1, MGA, APCDD1, LDHD, GAA, KATNIP, SMG5, LYST, BEND6, NOTCH4, MRPL22, ZNF705A, OR1D2, ERBIN, AP4B1, KIF13B, COG4, DUOX1, ARHGAP32, LAT2, GFI1B, PCNX1, PCDHB2, C10orf105, ONECUT2, SLC45A4, SON, ATP2B3, SPEM1, VWA3B, PHRF1, OXER1, DDX52, DGKZ, SLCO1A2, SLC38A2, UGT2A3, ALG12, PKHD1L1, PPM1J, PRSS35

Column: 12864_2015_1290_MOESM6_ESM.xlsx-Sheet1-Unnamed_5
Genes (27): CYP2D6, TYR, OCA2, HBD, ART4, ELAC2, PPARG, ATP6V0A4, EDAR, AMPD1, FSHR, TF, NAT2, HNF4A, SLC45A2, IL7R, BTD, MBL2, ABCC11, ANKK1, RPGRIP1, STOX1, ADA, SERPINE1, BANK1, ABCA12, TPMT
